Paper: PMC7366860
Source: Rummagene, which extracts columns of genes from supplementary tables. Genes are given as human symbols even where the study used another organism, and not in the table's order.

Column: Table_4.xls-Sheet1-Supplementary_Table_4_Common_targets_of_resveratrol_and_aging; Table_2.xls-Sheet1-Unnamed_3
Caption: targets of resveratrol were commonly found to be aging-related targets ( Figure 1B ; **Supplementary Table 4**)  Click here for additional data file
Genes (132): AAGAB, ABCB1, ABCC3, ABCG2, ADIPOR1, ADIPOR2, AGTR1, AHR, AHSA1, AKT1, APAF1, BAK1, BAX, BBC3, BCAM, BCL2, BCL2A1, BCL2L1, BCL2L11, BIRC3, BIRC5, BRCA1, BRCA2, BSG, CASP3, CASP9, CAT, CCL2, CCNB1, CCND1, CCND2, CCNE1, CCNE2, CCR2, CD28, CD320, CD80, CDC42, CDKN1A, CFLAR, COL2A1, CREBZF, CRP, CTNNB1, CXCL8, CYP1A1, CYP1B1, DDIT3, DUOX2, EDN3, EIF2S1, EIF6, F3, FOS, FOXO1, GCH1, GJA1, HGF, HIF1A, ICAM1, IGF1R, IL10, IL17B, IL1A, IL1B, IL6, IRS1, ITGB1, JAK1, JUN, KLF10, LGSN, MAOB, MAPK1, MAPK3, MAPK8, MCL1, MGAM, MMP2, MMP9, MPO, MTOR, MYC, NCOA2, NFE2L2, NFKBIA, NOS3, NQO1, NR1H3, NTRK1, ODC1, PAPPA, PECAM1, PLAT, PLAU, PMAIP1, PON1, PPARA, PPARG, PRKAG2, PRKCA, PRKCB, PRKCD, PRKD1, PTGES, PTGS1, PTGS2, PTPN1, PYGO1, RELA, RPS6, RUNX1T1, SELE, SLC2A4, SOD1, SOD2, SPARC, SREBF1, STAT1, STAT3, SULT1E1, TEP1, TGFA, TNFRSF10A, TNFRSF10B, TNFSF10, TNFSF15, TP63, TRAF2, VCAM1, VEGFA, XRCC6

Column: Table_5.xls-Sheet1-Unnamed_1
Caption: IL6, VEGFA, CASP3, JUN, MAPK3, MAPK8, MYC, STAT3 and MAPK1 ( Figure 1D ; **Supplementary Table 5**)  Click here for additional data file
Genes (129): ABCB1, ABCC3, ABCG2, ADIPOR1, ADIPOR2, AGTR1, AHR, AHSA1, AKT1, APAF1, BAK1, BAX, BBC3, BCL2, BCL2A1, BCL2L1, BCL2L11, BIRC3, BIRC5, BRCA1, BRCA2, BSG, CASP3, CASP9, CAT, CCL2, CCNB1, CCND1, CCND2, CCNE1, CCNE2, CCR2, CD28, CD320, CD80, CDC42, CDKN1A, CFLAR, COL2A1, CRP, CTNNB1, CXCL8, CYP1A1, CYP1B1, DDIT3, DUOX2, EDN3, EIF2S1, EIF6, F3, FOS, FOXO1, GCH1, GJA1, HGF, HIF1A, ICAM1, IGF1R, IL10, IL17B, IL1A, IL1B, IL6, IRS1, ITGB1, JAK1, JUN, KLF10, LGSN, MAOB, MAPK1, MAPK3, MAPK8, MCL1, MGAM, MMP2, MMP9, MPO, MTOR, MYC, NCOA2, NFE2L2, NFKBIA, NOS3, NQO1, NR1H3, NTRK1, ODC1, PAPPA, PECAM1, PLAT, PLAU, PMAIP1, PON1, PPARA, PPARG, PRKAG2, PRKCA, PRKCB, PRKCD, PRKD1, PTGES, PTGS1, PTGS2, PTPN1, PYGO1, RELA, RPS6, RUNX1T1, SELE, SLC2A4, SOD1, SOD2, SPARC, SREBF1, STAT1, STAT3, SULT1E1, TEP1, TGFA, TNFRSF10A, TNFRSF10B, TNFSF10, TNFSF15, TP63, TRAF2, VCAM1, VEGFA, XRCC6
